Paper: PMC11306781
Gene lists read by software from the paper's tables and supplementary files (Rummagene). Names were converted to human gene symbols, whatever the organism studied; row order is not kept.

Column: 41467_2024_51209_MOESM4_ESM.xlsx-Fig_5a-Fig_5a
Genes (18): CCL1 CCL11 CCL17 CCL19 CCL2 CCL22 CCL27 CCL3 CCL4 CCL7 CX3CL1 CXCL1 CXCL10 CXCL11 CXCL12 CXCL13 CXCL16 CXCL5
